Paper: PMC8987227
Source: Rummagene, which extracts columns of genes from supplementary tables. Genes are given as human symbols even where the study used another organism, and not in the table's order.

Column: fvets-09-791034.nxml--Unnamed_1
Caption: and human annotations to determine key up and down regulated genes of biological interest (**Table 3**)  Unique genes differentially expressed by MLV-129p-IFNmixCD209A2MTBX1KIF19CYP2R1ACP5HSPB6TAFA4FBLN2CDKN1CKLRG1LIPCMARCOHLA-DOBBTN2A2CD9CD302FGL2GMPSALPK2DCLK1SLC6A9LAG3PSPHPKP3FADS1PLPP7
Genes (27): LIPC FADS1 BTN2A2 CDKN1C HSPB6 DCLK1 PLPP7 CYP2R1 SLC6A9 FBLN2 PKP3 CD9 A2M TAFA4 GMPS ACP5 KLRG1 TBX1 CD209 FGL2 PSPH HLA-DOB KIF19 MARCO LAG3 CD302 ALPK2
